Source: Rummagene, which extracts columns of genes from supplementary tables. Genes are given as human symbols even where the study used another organism, and not in the table's order.

Genes (998): A1BG AATF ABCC9 ABHD11 ABHD12 ABHD13 ABO ACACA ACAD9 ACOD1 ACP5 ACP7 ACRV1 ACTC1 ADAM22 ADAMTS14 ADAMTS3 ADAMTSL5 ADCY8 ADCYAP1 ADGRG1 ADGRG3 ADGRL2 ADM ADORA2A ADPGK ADSL AEBP1 AGBL4 AGFG2 AK2 AK5 AKAIN1 ALDH2 ANAPC4 ANGPTL4 ANKRD26 ANKRD36 ANKRD9 ANP32D AP3M2 APH1A APOL3 APOL4 APPBP2 AQP9 AQR ARHGAP20 ARHGAP26 ARID5B ARPC5 ARRDC2 ARSA ASAP3 ASCL1 ASL ASTL ATE1 ATP10D ATP13A2 ATP2B1 ATP5MC3 ATP5MG ATXN3 AZU1 B3GNT2 B3GNT3 BACE1 BAG1 BAZ2B BCAS3 BCL11A BCL7C BID BLCAP BMP7 BOLA2 BRDT BRI3BP BSPH1 BTAF1 BTBD8 C11orf42 C16orf90 C17orf78 C19orf53 C1orf146 C3orf22 C4orf33 C5orf15 C5orf46 C6orf52 CA14 CA4 CAAP1 CABP5 CACHD1 CACNG6 CACNG7 CACNG8 CALHM4 CALHM5 CALHM6 CAMK2B CAMSAP2 CAPS2 CARNMT1 CASP8AP2 CASTOR1 CBFB CBLN3 CCDC171 CCDC39 CCDC50 CCDC69 CCDC81 CCIN CCL24 CCL26 CCN5 CD1A CD1C CD1E CD300C CD300LB CD300LG CD320 CD3D CD3E CD3G CD53 CD9 CDC37 CDRT4 CEACAM20 CENPK CEP164 CEP290 CES4A CETN1 CFAP161 CFAP92 CFAP95 CH25H CHCT1 CHD8 CHEK1 CHMP2A CHMP5 CHP2 CHRM2 CHRNA3 CHRNA5 CHST13 CHST3 CIAO2B CIART CIB4 CITED4 CKAP5 CLDN3 CLDN4 CLEC12A CLEC1B CLEC2A CLEC2B CLN5 CLTA CMBL CNN1 CNTLN COL19A1 COL5A1 COL5A2 COPS7A COX10 COX4I1 CPEB3 CPNE9 CPPED1 CPSF2 CRABP2 CRCP CREB3 CRISP1 CSAD CSTPP1 CTF1 CTH CTNNA1 CTNNA3 CTSD CTU2 CXCL12 CXCL17 CXCL2 CYB5R4 CYFIP1 CYP3A4 CYP3A43 CYP3A7 CYP3A7-CYP3A51P CYSLTR2 DBNL DBX2 DCBLD1 DCST2 DDX19A DDX27 DEFB116 DEGS1 DEK DENND2A DHCR7 DHRS7B DHX37 DIABLO DLX3 DLX4 DMRTB1 DMTN DNAJC12 DNER DOCK1 DOK2 DPF2 DPH6 DPPA4 DSE DTD1 DTL DUSP4 DYNLRB2 DYRK2 DZANK1 ECSIT EDN3 EEF1E1 EEIG2 EHBP1L1 EIF5 ELN ELOF1 ELSPBP1 EMC4 ENDOU EPB41L3 EPHA5 EPHX4 ERBIN ERN2 ERV3-1 ESYT2 ETHE1 F10 F7 FAM161A FAM162B FAM216B FAM221B FAM228B FAM53C FAM89B FAN1 FASLG FAU FBLN1 FBLN2 FBLN5 FBN2 FBXL19 FBXL3 FBXO9 FGF17 FGF20 FGF22 FGF3 FHDC1 FIG4 FNBP1L FNDC5 FOLH1 FOXD4 FREM3 FRMD8 FSTL3 FUT7 FZD5 G2E3 GAB1 GABRB2 GADL1 GBA2 GCA GCH1 GCK GCM1 GCNT2 GDA GFI1 GJA10 GJA5 GJC3 GJD2 GLIPR1 GLIPR1L1 GLIPR1L2 GLIS1 GLMN GM2A GMEB1 GNAQ GNS GOLGA4 GOLGA6L24 GOLT1B GOPC GPC2 GPR153 GPR17 GPRC5C GRB7 GRM5 GSX1 GYS2 HAMP HBM HBZ HDAC10 HDGF HEATR5A HEMGN HENMT1 HERC2 HFM1 HINT2 HIP1 HJURP HLA-DOA HLA-DPA1 HLA-DPB1 HMGXB4 HNRNPA3 HOXD9 HPCA HPN HSBP1L1 HSD3B7 HSPA4L HSPB3 HYKK IBTK IFIH1 IFITM10 IFNA2 IFNA6 IFT38 IFT74 IGFBP2 IGFBP5 IL31 ILRUN INSL3 INSRR INTS9 IQSEC3 IREB2 IRF1 IRS1 ISG20L2 JAG1 JAKMIP2 JRKL KALRN KANK3 KASH5 KAT6A KATNBL1 KBTBD6 KBTBD8 KCNA1 KCNG2 KCNH7 KCNIP4 KCNK15 KCNK18 KCNN1 KCNN2 KCNQ4 KCNQ5 KCNU1 KCTD12 KCTD7 KHNYN KIF13B KLF10 KLHL8 KLK13 KLK14 KLRF1 KLRF2 KPLCE KPNA5 KPRP KRR1 KRTAP5-10 KRTAP5-11 KRTAP5-7 KRTAP5-8 KRTAP5-9 LALBA LAMTOR4 LCE1A LCE1B LCE1C LCE1D LCE1E LCE1F LCE2A LCE2B LCE2C LCE3B LCE3C LCE4A LCE6A LDHB LGALS9B LHFPL3 LHX1 LIG4 LILRA6 LILRB3 LIMS2 LIPH LNX1 LOC102724428 LOC127898562 LOC128031835 LOC128071544 LOC128071545 LOC128092252 LOC128125816 LOXL1 LRCH4 LRIF1 LRP4 LRRC19 LRRC37A3 LRRC74B LRRFIP2 LRRN3 LRRTM2 LRRTM3 LRTM3 LSR LYN LYPD5 MADD MAG MAGEL2 MAK MAML2 MAML3 MAP4K2 MAP4K4 MAPK12 MAPK1IP1L MAPKAPK5 MAST4 MBD3 MBOAT7 MCFD2 MCHR1 MDGA1 MEN1 MEPCE METTL21C METTL25B METTL27 MEX3D MGAT4D MGAT5B MICAL3 MICU3 MINAR1 MIP MISP MKRN1 MKRN3 MLXIP MLYCD MMP27 MMP8 MOV10L1 MPP2 MPZL2 MPZL3 MRI1 MRPL24 MRPL42 MRPL47 MRPL49 MRPL9 MRPS21 MRTFA MSMP MTAP MTF2 MTHFR MUC15 MXD1 MXD4 MYADML2 MYCBP2 MYH15 MYL4 MYO7B NAA60 NADSYN1 NANP NBPF6 NCAM1 NCAPG2 NCK2 NDN NDUFA10 NDUFA7 NDUFB1 NEK1 NETO1 NFATC4 NFE2L2 NHSL1 NHSL3 NID1 NIPSNAP3A NIPSNAP3B NLRC4 NMI NMRK1 NNAT NOTCH2 NOTCH2NLA NOTCH2NLB NOTCH2NLC NOTCH2NLR NPB NPC1L1 NPIPB11 NPIPB2 NPM2 NPRL3 NTRK1 NUMB NUP205 NUS1 NVL NYAP1 NYNRIN OAZ3 OBP2B OCIAD2 OLFM1 OPTN OR10AG1 OR10H2 OR10H3 OR10K1 OR10K2 OR10R2 OR10T2 OR10X1 OR10Z1 OR13C3 OR13C4 OR13D1 OR13F1 OR2AE1 OR4A15 OR4A16 OR4A47 OR4A5 OR4C11 OR4C12 OR4C13 OR4C15 OR4C16 OR4C46 OR4C6 OR4P4 OR4S2 OR52W1 OR5AP2 OR5AR1 OR5AS1 OR5BS1 OR5D13 OR5D14 OR5D16 OR5D18 OR5D3 OR5I1 OR5L1 OR5L2 OR5M1 OR5M10 OR5M11 OR5M3 OR5M8 OR5M9 OR5T1 OR5T2 OR5T3 OR5W2 OR6C4 OR6K2 OR6K3 OR6K6 OR6N1 OR6N2 OR6P1 OR6Y1 OR8H1 OR8H2 OR8H3 OR8I2 OR8J3 OR8K5 OR8U3 OR9G1 ORAI3 OSBPL1A OSGIN1 OSTF1 OSTN OTUB2 PALM PANX2 PAPLN PARS2 PARVB PARVG PATE1 PAX3 PCBD1 PCMTD2 PCSK4 PDCD7 PDCL PDGFB PDGFRA PDP2 PDSS2 PDZD8 PFN4 PGAM2 PGCKA1 PGRMC2 PHAF1 PIANP PIGK PIK3CG PIKFYVE PILRA PILRB PIP4K2A PITPNC1 PKHD1 PLA2G4C PLAA PLCB2 PLK1 PLK5 PLPP7 PLPPR3 PLPPR4 PMFBP1 PML POLM POLRMT POT1 POU5F1B POU6F2 PPIF PPM1D PPP1R35 PPP1R3A PPWD1 PPY PRCC PREX1 PRMT2IP PRSS57 PSEN1 PSG3 PSG8 PSIP1 PTBP1 PTGDR PTGER2 PTGR1 PTH2R PTPN12 PTPRJ PTPRU PTTG2 PUS7 PVRIG PXDN PYCR1 PYGM PYROXD1 PYY RAB11B RAB2B RAB3C RABAC1 RAMACL RAPGEF3 RASGEF1C RASGRP2 RASL12 RASSF3 RBFA RBM26 RBM33 RBM43 RC3H2 RCAN1 RCC1 RECQL REEP6 REG4 RELL1 RELT REV1 RFXAP RGP1 RGPD3 RGPD6 RHBDD1 RHBDD2 RHOT1 RINT1 RLIG1 RNASE2 RNF126 RNF144A RNF19B RNF214 RNF225 RNF228 RNF32 RNF38 RNFT1 RNPC3 ROR1 RPAP2 RPAP3 RPL35 RPS28 RPS5 RPS6KA2 RRAGD RSPH4A RUMY1 RWDD1 S100PBP SAP25 SAT2 SCGB3A2 SCLT1 SCN1B SCN3A SCN5A SCP2D1 SDHAF1 SDR39U1 SEC23B SENP2 SEPTIN2 SERPINB6 SETD1A SETD7 SETSIP SF1 SGPL1 SGSM3 SGTB SH2D2A SHLD3 SIK1 SIL1 SLC10A6 SLC13A4 SLC15A4 SLC15A5 SLC16A1 SLC18A2 SLC25A33 SLC25A36 SLC27A5 SLC27A6 SLC35D1 SLC35G6 SLC36A2 SLC36A3 SLC48A1 SLC4A5 SLC5A12 SLC66A2 SLC6A12 SLC6A16 SLCO1B1 SLX1B SMAD9 SMIM15 SNX19 SNX2 SOCS2 SOCS4 SP9 SPA17 SPACA3 SPACDR SPAG6 SPATA7 SPCS2 SPDEF SPDYE1 SPECC1 SPIN1 SPINK1 SPINK4 SPOCK2 SPPL2A SPX SRD5A2 SREK1 ST3GAL2 ST6GAL2 STAG3 STIM2 STMP1 STOML1 STX1A STX4 SULT1A4 SYBU SYNE4 SYNPR SYNRG SYPL1 SYT8 TAB2 TAC1 TAF12 TARM1 TBATA TBC1D1 TBC1D30 TBX18 TCEA3 TEAD3 TECPR2 TET2 TET3 TGFA TGFBR2 TGM6 THOC1 TIAM1 TIGD3 TIMP3 TLNRD1 TLX1 TMEM11 TMEM131L TMEM14B TMEM14C TMEM151B TMEM192 TMEM270 TMEM275 TMEM54 TNFRSF13B TNFRSF17 TNPO1 TOMM34 TP53I3 TPM4 TPST1 TRABD TRAPPC13 TRAPPC3L TRIM10 TRIM15 TRIM23 TRIM26 TRIM28 TRIM4 TRIM48 TRIM49B TRIM51 TRIM60 TRIM64C TRIM75 TRIP11 TRMO TRMT11 TRNAU1AP TRPM1 TRPM4 TRPM7 TSC22D4 TSEN34 TTC14 TTC39B TUBB8B TUBGCP5 TULP1 TVP23C-CDRT4 TXNRD3 TYK2 UBAC1 UBAP1L UBE2F UBE2M UBE3A UBE4A UBXN2A UCK2 UROC1 USF2 USP14 USP28 USP29 USP32 USP50 USP8 USPL1 UTS2B UVRAG VAC14 VCL VSNL1 VSTM1 VSTM2A VWF WAC WDHD1 WDR1 WDR38 WDR75 WEE1 WSB1 XPO7 XRCC1 XRCC3 YARS1 YJU2B YKT6 YWHAB ZBTB14 ZBTB45 ZBTB8A ZC3H11D ZCCHC24 ZFP28 ZFYVE21 ZFYVE28 ZIM3 ZNF132 ZNF133 ZNF143 ZNF224 ZNF234 ZNF284 ZNF324 ZNF324B ZNF446 ZNF470 ZNF483 ZNF497 ZNF524 ZNF575 ZNF584 ZNF627 ZNF728 ZNF770 ZNF784 ZNF837 ZNF865 ZNRD2 ZPLD1 ZSCAN22 ZSWIM4 ZUP1
Column: 43032_2025_2010_MOESM1_ESM.xls-7-Gene

Genes (570): AAMP ABCC4 ABCG2 ABHD11 ACER2 ACP6 ACRBP ACVR1C ADAM15 ADAM23 ADGRL1 ADK ADM AFDN AGBL2 AIRIM AKAP10 AKIRIN1 ALG10B ALPL AP3M2 APOLD1 ARHGDIB ARRDC2 ARSB ASB7 ASCC1 ASL ASPSCR1 ATG14 ATG3 ATG4B ATP2B4 ATP2C2 ATP5MG ATP5MJ ATP6V1G2 ATP8B3 ATXN10 ATXN2 ATXN7L2 AUP1 AZIN2 B3GNT3 B3GNT7 BACE1 BAG2 BCAT1 BCKDK BECN1 BMERB1 BSG BST1 BTBD19 BTG3 C19orf53 C1QTNF6 C21orf91 C2CD5 C4BPA C5orf58 C9orf40 CA4 CACNG6 CALML6 CAMSAP1 CAMSAP2 CAPN2 CAPS2 CAPZA1 CAPZA2 CASP1 CASP5 CCDC157 CCDC170 CCND3 CD1B CD1C CD1D CD1E CD3D CD3E CD4 CDCA8 CDKN2A CDS2 CEP112 CEP164 CEP57 CFAP100 CFAP99 CHD2 CHMP2A CHRAC1 CHST13 CIAPIN1 CLASP2 CLEC12A CLEC12B CLEC1B CLEC2A CLEC2L CMBL CMKLR1 CNST COL10A1 COL4A1 COX17 COX7A2L CPA3 CPEB4 CREB3L3 CREM CRYBG2 CSE1L CSF1 CSNK1D CTSD CXCR1 CXCR2 CYP4F12 CYP4F3 CYRIA CYSLTR2 DCP1B DCPH1 DDX27 DENND3 DEPDC7 DHODH DHRS7B DNAJA3 DNAJA4 DNAJC1 DOK2 DOK7 DPH1 DTD1 DUSP2 DZIP3 ECI2 EFR3A EHBP1 EIF3H EMB EMC4 EML2 EML4 ENTPD5 EPB41L4A ERGIC2 ERICH1 ERV3-1 ETAA1 ETFDH EXO5 EZR F7 FAAH FAH FAM111A FAM171A1 FAM76B FAT2 FBLN5 FBXL17 FBXO21 FCGRT FGF17 FGFBP3 FHIP2A FKBP15 FKBP9 FLOT2 FN1 FN3KRP FNDC5 FOXRED2 FRS3 FUBP3 FYB1 FYN FZD1 FZD2 FZD5 GALNT11 GATAD1 GCA GCAT GDF7 GFRA2 GLIPR1 GLIPR1L1 GLIPR1L2 GLIPR2 GNAQ GNG11 GP5 GPANK1 GPAT2 GPBAR1 GPR137B GPR162 GPR27 GRAMD1A GSN GSTM5 GTF2IRD2 HBG1 HEATR5B HK1 HLA-DMA HLA-DOB HLA-DPA1 HMBOX1 HNRNPLL HSD17B8 HSD3B7 HSPBP1 IDH1 IDO2 IER5 IFT74 IL12A IL1RN IMPG2 INIP IRAG2 ISOC1 ITGAL ITGB3 JADE1 JADE2 JARID2 JUN KANK3 KAT6A KCNE1 KCTD15 KIF13B KIF1B KLC1 KLF9 KLHDC4 KNTC1 KRR1 L3MBTL2 LACTB LAIR2 LDAH LGALS9B LILRA1 LINGO2 LRIG1 LRRC75A LTB4R LTV1 LY75 LZTS1 MADCAM1 MAFF MAN2B2 MAP10 MAP4K2 MAP4K4 MAPRE2 MARS2 MARVELD1 MCEE MCL1 MEN1 MGME1 MIEN1 MIS12 MPEG1 MPHOSPH10 MPP2 MPP3 MRPL24 MRPL4 MRPL42 MRTFA MST1 MT2A MT3 MTFMT MTMR2 MTOR MTRF1L MUC20 MYD88 MYO1D MYO5B MZF1 N4BP2L1 NACAD NAT9 NBEA NBPF4 NCBP3 NCEH1 NCOA1 NDUFA13 NDUFC1 NECTIN2 NFE2L2 NFIA NFYC NGLY1 NHERF1 NHSL1 NIPSNAP3A NLRC3 NLRC4 NMI NMT2 NOP53 NOP56 NPIPB2 NR3C1 NSG2 NSMCE2 NUCLEOLIN NUDT7 NUDT8 NUF2 NUP160 OSBPL3 PAFAH1B2 PAK4 PANK2 PARS2 PARVA PARVB PBX1 PCED1B PCMTD1 PCNX4 PCSK7 PDE1B PDE6G PDXDC1 PDZD8 PEX10 PEX16 PGLS PGM3 PHACTR2 PHACTR4 PHF19 PHTF1 PIP4K2A PIWIL2 PKDREJ PLAT PLCL1 PLEKHG6 PLEKHH2 PLSCR3 PML PNKD POLM PPA2 PPFIA4 PPP1R9A PPP6R3 PRDM5 PREX1 PRKCE PRKG1 PSMG1 PTCD1 PTGDR PTGES PTGES2 PTGR1 PTPRE PTPRJ PTPRM PYROXD2 QPRT RAB20 RABGGTB RAD18 RAD54L RARB RAVER2 RBM19 RBM43 RBPJ RCN3 REEP6 RGPD1 RIF1 RNF145 RNF169 RNF19A RNF220 RPAP2 RPL10A RPL12 RPS5 RPS6KB1 RSPH4A RTKN RTN4RL1 RWDD1 RWDD2A S100PBP S1PR5 SAMD1 SARAF SBF1 SC5D SCLT1 SCN2B SCOC SCRN1 SEC14L5 SENP2 SENP7 SETD1A SEZ6L SFI1 SFRP5 SFXN3 SH3BP2 SH3GLB2 SHANK1 SHLD1 SIDT1 SKIC8 SLAMF6 SLC15A4 SLC16A1 SLC22A1 SLC25A34 SLC25A36 SLC25A45 SLC27A5 SLC2A8 SLC31A2 SLC38A12 SLC48A1 SLC5A2 SLC75A1 SLFN12 SMC2 SMG7 SMG9 SMIM7 SMNDC1 SMTNL1 SNAPC3 SNRNP48 SNX2 SNX5 SOS1 SPATS2L SPCS2 SPDL1 SPOCK2 SPRED2 SPX SRP72 SSPN ST6GALNAC1 STOML1 STRN STT3A SUGP1 SURF4 SYPL1 TAF2 TARS2 TBC1D10A TCP11L1 TENM4 TFPI THOC1 TIAM1 TIMM10 TLE2 TM2D1 TM9SF2 TMBIM1 TMEM135 TMEM17 TMEM184B TMEM200A TMEM268 TMEM51 TMEM87B TMEM98 TNFAIP6 TNFRSF1A TNFSF13B TNK1 TOP2B TOX4 TP53I3 TPCN2 TPD52L1 TPM2 TPST1 TRAF6 TRAP1 TREM1 TRIM38 TRIM47 TRIM61 TRIM65 TRIP11 TRMU TRPM7 TSC22D4 TSPAN17 TSPAN9 TSPYL1 TSPYL4 TSSK6 TTBK2 TTC7A TUBB2A U2AF2 UBE2F UBE2M UBE3D UBE4A UBOX5 UBR1 UGCG UNK USP8 USPL1 UST VCL VIPAS39 VKORC1 VKORC1L1 VPS33A WAPL WARS2 WASHC5 WDHD1 WDR88 YARS1 YIPF4 YJEFN3 ZBTB21 ZDHHC19 ZFYVE28 ZNF143 ZNF224 ZNF350 ZNF410 ZNF484 ZNF497 ZNF592 ZNF638 ZNF652 ZNF668 ZNF787 ZNF79 ZNF837 ZRANB2 ZSCAN22 ZSCAN32 ZUP1 ZWINT
Column: 43032_2025_2010_MOESM1_ESM.xls-8-probeID; 43032_2025_2010_MOESM1_ESM.xls-8-Gene

Genes (59): ABHD11 AP3M2 BACE1 C19orf53 CAPS2 CD1E CD3E CEP164 CHMP2A CHST13 CLEC12A CLEC1B CYSLTR2 DHRS7B DOK2 EMC4 ERV3-1 FGF17 FNDC5 GCA GLIPR1 GNAQ HSD3B7 KAT6A LGALS9B MEN1 NIPSNAP3A NLRC4 NMI NPIPB2 PARS2 PARVB PREX1 PTGDR PTGR1 PTPRJ RBM43 REEP6 RPS5 RSPH4A RWDD1 S100PBP SETD1A SLC48A1 SPX STOML1 TP53I3 TPST1 UBE2F UBE2M UBE4A USP8 WDHD1 YARS1 ZFYVE28 ZNF143 ZNF224 ZSCAN22 ZUP1
Column: 43032_2025_2010_MOESM1_ESM.xls-9-gene

Genes (579): A3GALT2 AAGAB ABHD12B ACAP1 ACOT1 ACRBP ACSF2 ACSL1 ADAMTS14 ADIPOR1 ADSL ALKBH7 AMOTL1 ANGPTL1 ANKIB1 ANKRD46 ANTKMT ANXA11 API5 ARHGAP32 ARHGEF17 ARHGEF26 ARHGEF28 ARL11 ASPSCR1 ASS1 ATF7IP2 ATL1 ATMIN ATOSA ATP1B1 ATP23 ATP5MC3 AVPI1 BACC1 BACE1 BEST1 BICD2 BIRC2 BMP8B BRI3BP BTBD1 BUB1B C11orf96 C16orf46 C17orf107 C17orf113 C19orf84 C1QTNF3 C1orf35 C1orf54 C8orf33 CA12 CAMTA2 CAPG CARS1 CASP4 CASQ2 CCDC125 CCDC13 CCDC149 CCDC184 CCDC62 CCDC69 CCDC78 CCNJL CD177 CD276 CD2BP2 CDC50B CDK18 CDKN1B CDKN2AIP CDKN3 CELA3B CEND1 CEP162 CEP164 CEP97 CERK CES2 CFI CHAD CHD9 CHI3L1 CHMP2A CHRNE CHST13 CHST15 CHUK CINP CISD3 CKB CLDN12 CLEC4M CLPB CNIH3 CNTRL COG6 COL17A1 COL19A1 COL1A2 COMMD4 COPE COX6B2 CSK CSNK1D CSTF2T CTBP1 CTDNEP1 CTTNBP2NL CWC15 CWF19L2 CYB561A3 CYB561D1 CYB5R1 CYBA CYP19A1 CYP2C8 CYP2U1 DAGLB DBI DBT DCAF13 DCTN4 DCUN1D2 DDIT4L DDX19A DDX42 DDX6 DEF8 DEFA1 DEK DENND5B DGCR6 DGKA DHRS13 DHX37 DNAJC12 DNAJC16 DNAJC4 DOC2B DPY19L4 DPY30 E2F7 EBPL ECI2 EEF1AKMT2 EIF5A EIF5A2 ELOVL7 ELP5 EML6 ENDOG EPS8 EPS8L2 EPSTI1 ERCC6 ERCC8 ERFE ESYT1 EXO5 F2RL1 FAAH FABP2 FAM149B1 FBH1 FBXL14 FBXL20 FCHSD2 FDXACB1 FEM1B FGB FHL3 FKBP1B FKBP1C FNDC3A FNDC9 FRS3 FTSJ3 FUCA1 GALNT4 GANC GAS7 GCC2 GCKR GINS2 GIPR GJB5 GLG1 GNB3 GNG7 GNPTAB GNS GOLGA8N GP5 GPATCH11 GPR141 GPS2 GRAMD1A GREM2 GRINA GRK3 GRM2 GSDMA GSDME GXYLT1 GZF1 HAGHL HAUS2 HAUS6 HAUS8 HDDC3 HECTD3 HELZ HERC4 HFE HIF1A HIF3A HNMT HOOK3 HOXA10 HOXA9 HPF1 HRH4 HS3ST1 HSD17B13 HSP90AB1 HSPA4 HTRA2 ICMT IFIT3 IFITM5 IFT172 IL1RN IMMP2L INCA1 ING4 INPP4A INTS8 INVS IP6K2 IRF2BP1 ITIH4 JAM2 KBTBD8 KCNQ5 KDM5B KIDINS220 KIR3DL2 KLC2 KLF11 KLHDC3 KLHL30 KPNA2 KRABD5 KRIT1 KRT14 KXD1 LAMA2 LAMA5 LANCL2 LARP1B LDHC LILRB4 LIM2 LIMD2 LIME1 LINGO2 LLPH LMO4 LMTK1 LOC730098 LRRN3 LSR LY96 LYPD2 LYPD3 MAP3K20 MAP3K3 MAP3K6 MCAT MCOLN2 METTL21A MFGE8 MFSD8 MGP MLC1 MLLT6 MMEL1 MMP1 MND1 MOCS1 MPDU1 MRPL19 MRPL39 MRPL40 MS4A4E MS4A6E MS4A7 MSANTD2 MSH2 MT1E MT1F MT1G MT1X MT2A MTDH MTHFS MTRF1L MTSS2 MVB12B MYL3 MZF1 NACA2 NADK NCR3LG1 NDFIP1 NDFIP2 NDUFAF2 NDUFAF6 NECAB3 NEFH NFE2L2 NHLRC2 NIPSNAP3B NME7 NMUR1 NOL11 NPIPB7 NPRL3 NPTX2 NUDCD1 ODF2L OPRD1 ORM2 OSBPL2 P3H3 PACS1 PARP6 PARS2 PBLD PC PCBD1 PCGF1 PCNX1 PCNX4 PCP4 PCYOX1 PDIA2 PDXP PFKP PGGHG PGLYRP2 PHC2 PHLPP1 PIDD1 PLCL2 PLEC PLIN3 PLK1 PLK4 PLPP2 PLXNA4 PLXNB2 PMFBP1 POC1B PODXL2 POLD1 POLG2 POLR1B POLR3B POMK PPA2 PPARG PPIA PPIF PPIL2 PPM1L PPP1R9B PRDX2 PRELID3A PRF1 PRKCE PRRG4 PRSS53 PSD4 PSMA4 PSPN PTGR2 PTK7 PWWP2B PYCR1 PYGL PYM1 QPCT RAB20 RAB3IL1 RAB4B RABGGTB RALA RANGRF RASAL3 RASGRP3 RASSF7 RBL2 RBM38 RBPMS RCBTB1 RELA RET RFPL2 RGS17 RGS3 RHBDF1 RHOT1 RNF123 RNF166 RNF170 RNF227 RNF6 RNMT ROBO3 RPA1 RPL27A RPL37A RRAGD RRP9 RTCA RWDD1 RXFP2 RXRA SAV1 SCAMP1 SCAP SCN8A SDF2 SEC22A SEL1L SENP7 SERP1 SERPINA11 SF3A3 SGCA SGCB SH3YL1 SHLD3 SIGLEC7 SIGLEC9 SIGMAR1 SLC10A1 SLC19A2 SLC22A1 SLC22A31 SLC25A18 SLC2A4RG SLC38A6 SLC45A4 SLC4A5 SLC66A2 SLC6A4 SLURP1 SMAP1 SMARCAD1 SMARCAL1 SMARCD2 SMIM24 SMIM3 SMU1 SNAI3 SOS2 SPATC1 SPC24 SPMIP3 SPN SPOUT1 SPTLC2 SPX SRSF12 SS18L2 SSC4D SSR1 ST3GAL5 ST6GALNAC6 STAB1 STARD10 STPG4 STRN STYX SUCLG2 SUPT3H SUPT6H SVBP SYS1 TAAR1 TAF8 TAGLN TANGO2 TANGO6 TAS2R60 TBC1D22A TBC1D30 TECPR1 TECR TEKTIP1 TENT5A TERF2IP TEX264 TINCR TIPE3 TJP3 TLR9 TMBIM4 TMEM134 TMEM138 TMEM175 TMEM40 TMEM52 TMEM60 TMTC2 TNFSF8 TNNC1 TNPO3 TP53RK TP53TG5 TPM2 TRAIP TRAM1 TRAT1 TRIM35 TRIT1 TRMT61A TSEN15 TSSK4 TTC23 TTLL11 TTLL12 TTN TUBG1 UBA52 UBASH3B UBB UBE3C UBOX5 UGDH UPP1 UQCC2 UQCC5 UQCRC2 UTRN VPS13D WASF2 WASHC4 WDR97 WLS XPO5 XRCC3 XYLB YWHAG ZBTB47 ZCCHC7 ZDHHC21 ZFR2 ZMPSTE24 ZNF2 ZNF266 ZNF302 ZNF341 ZNF404 ZNF44 ZNF528 ZNF529 ZNF66 ZNF671 ZNF681 ZNF823 ZNF835 ZNRF2 ZPR1
Column: 43032_2025_2010_MOESM1_ESM.xls-10-gene

Genes (577): A3GALT2 AAGAB ABHD12B ACAP1 ACOT1 ACRBP ACSF2 ACSL1 ADAMTS14 ADIPOR1 ADSL ALKBH7 AMOTL1 ANGPTL1 ANKIB1 ANKRD46 ANTKMT ANXA11 API5 ARHGAP32 ARHGEF17 ARHGEF26 ARHGEF28 ARL11 ASPSCR1 ASS1 ATF7IP2 ATL1 ATMIN ATOSA ATP1B1 ATP23 ATP5MC3 AVPI1 BACC1 BACE1 BEST1 BICD2 BIRC2 BMP8B BRI3BP BTBD1 BUB1B C11orf96 C16orf46 C17orf107 C19orf84 C1QTNF3 C1orf35 C1orf54 C8orf33 CA12 CAMTA2 CAPG CARS1 CASP4 CASQ2 CCDC125 CCDC13 CCDC149 CCDC184 CCDC62 CCDC69 CCDC78 CCNJL CD177 CD276 CD2BP2 CDC50B CDK18 CDKN1B CDKN2AIP CDKN3 CELA3B CEND1 CEP162 CEP164 CEP97 CERK CES2 CFI CHAD CHD9 CHI3L1 CHMP2A CHRNE CHST13 CHST15 CHUK CINP CISD3 CKB CLDN12 CLEC4M CLPB CNIH3 CNTRL COG6 COL17A1 COL19A1 COL1A2 COMMD4 COPE COX6B2 CSK CSNK1D CSTF2T CTBP1 CTDNEP1 CTTNBP2NL CWC15 CWF19L2 CYB561A3 CYB561D1 CYB5R1 CYBA CYP19A1 CYP2C8 CYP2U1 DAGLB DBI DBT DCAF13 DCTN4 DCUN1D2 DDIT4L DDX19A DDX42 DDX6 DEF8 DEFA1 DEK DENND5B DGCR6 DGKA DHRS13 DHX37 DNAJC12 DNAJC16 DNAJC4 DOC2B DPY19L4 DPY30 E2F7 EBPL ECI2 EEF1AKMT2 EIF5A EIF5A2 ELOVL7 ELP5 EML6 ENDOG EPS8 EPS8L2 EPSTI1 ERCC6 ERCC8 ERFE ESYT1 EXO5 F2RL1 FAAH FABP2 FAM149B1 FBH1 FBXL14 FBXL20 FCHSD2 FDXACB1 FEM1B FGB FHL3 FKBP1B FKBP1C FNDC3A FNDC9 FRS3 FTSJ3 FUCA1 GALNT4 GANC GAS7 GCC2 GCKR GINS2 GIPR GJB5 GLG1 GNB3 GNG7 GNPTAB GNS GOLGA8N GP5 GPATCH11 GPR141 GPS2 GRAMD1A GREM2 GRINA GRK3 GRM2 GSDMA GSDME GXYLT1 GZF1 HAGHL HAUS2 HAUS6 HAUS8 HDDC3 HECTD3 HELZ HERC4 HFE HIF1A HIF3A HNMT HOOK3 HOXA10 HOXA9 HPF1 HRH4 HS3ST1 HSD17B13 HSP90AB1 HSPA4 HTRA2 ICMT IFIT3 IFITM5 IFT172 IL1RN IMMP2L INCA1 ING4 INPP4A INTS8 INVS IP6K2 IRF2BP1 ITIH4 JAM2 KBTBD8 KCNQ5 KDM5B KIDINS220 KIR3DL2 KLC2 KLF11 KLHDC3 KLHL30 KPNA2 KRABD5 KRIT1 KRT14 KXD1 LAMA2 LAMA5 LANCL2 LARP1B LDHC LILRB4 LIM2 LIMD2 LIME1 LINGO2 LLPH LMO4 LMTK1 LRRN3 LSR LY96 LYPD2 LYPD3 MAP3K20 MAP3K3 MAP3K6 MCAT MCOLN2 METTL21A MFGE8 MFSD8 MGP MLC1 MLLT6 MMEL1 MMP1 MND1 MOCS1 MPDU1 MRPL19 MRPL39 MRPL40 MS4A4E MS4A6E MS4A7 MSANTD2 MSH2 MT1E MT1F MT1G MT1X MT2A MTDH MTHFS MTRF1L MTSS2 MVB12B MYL3 MZF1 NACA2 NADK NCR3LG1 NDFIP1 NDFIP2 NDUFAF2 NDUFAF6 NECAB3 NEFH NFE2L2 NHLRC2 NIPSNAP3B NME7 NMUR1 NOL11 NPIPB7 NPRL3 NPTX2 NUDCD1 ODF2L OPRD1 ORM2 OSBPL2 P3H3 PACS1 PARP6 PARS2 PBLD PC PCBD1 PCGF1 PCNX1 PCNX4 PCP4 PCYOX1 PDIA2 PDXP PFKP PGGHG PGLYRP2 PHC2 PHLPP1 PIDD1 PLCL2 PLEC PLIN3 PLK1 PLK4 PLPP2 PLXNA4 PLXNB2 PMFBP1 POC1B PODXL2 POLD1 POLG2 POLR1B POLR3B POMK PPA2 PPARG PPIA PPIF PPIL2 PPM1L PPP1R9B PRDX2 PRELID3A PRF1 PRKCE PRRG4 PRSS53 PSD4 PSMA4 PSPN PTGR2 PTK7 PWWP2B PYCR1 PYGL PYM1 QPCT RAB20 RAB3IL1 RAB4B RABGGTB RALA RANGRF RASAL3 RASGRP3 RASSF7 RBL2 RBM38 RBPMS RCBTB1 RELA RET RFPL2 RGS17 RGS3 RHBDF1 RHOT1 RNF123 RNF166 RNF170 RNF6 RNMT ROBO3 RPA1 RPL27A RPL37A RRAGD RRP9 RTCA RWDD1 RXFP2 RXRA SAV1 SCAMP1 SCAP SCN8A SDF2 SEC22A SEL1L SENP7 SERP1 SERPINA11 SF3A3 SGCA SGCB SH3YL1 SHLD3 SIGLEC7 SIGLEC9 SIGMAR1 SLC10A1 SLC19A2 SLC22A1 SLC22A31 SLC25A18 SLC2A4RG SLC38A6 SLC45A4 SLC4A5 SLC66A2 SLC6A4 SLURP1 SMAP1 SMARCAD1 SMARCAL1 SMARCD2 SMIM24 SMIM3 SMU1 SNAI3 SOS2 SPATC1 SPC24 SPMIP3 SPN SPOUT1 SPTLC2 SPX SRSF12 SS18L2 SSC4D SSR1 ST3GAL5 ST6GALNAC6 STAB1 STARD10 STPG4 STRN STYX SUCLG2 SUPT3H SUPT6H SVBP SYS1 TAAR1 TAF8 TAGLN TANGO2 TANGO6 TAS2R60 TBC1D22A TBC1D30 TECPR1 TECR TEKTIP1 TENT5A TERF2IP TEX264 TINCR TIPE3 TJP3 TLR9 TMBIM4 TMEM134 TMEM138 TMEM175 TMEM40 TMEM52 TMEM60 TMTC2 TNFSF8 TNNC1 TNPO3 TP53RK TP53TG5 TPM2 TRAIP TRAM1 TRAT1 TRIM35 TRIT1 TRMT61A TSEN15 TSSK4 TTC23 TTLL11 TTLL12 TTN TUBG1 UBA52 UBASH3B UBB UBE3C UBOX5 UGDH UPP1 UQCC2 UQCC5 UQCRC2 UTRN VPS13D WASF2 WASHC4 WDR97 WLS XPO5 XRCC3 XYLB YWHAG ZBTB47 ZCCHC7 ZDHHC21 ZFR2 ZMPSTE24 ZNF2 ZNF266 ZNF302 ZNF341 ZNF385C ZNF404 ZNF44 ZNF528 ZNF529 ZNF66 ZNF671 ZNF681 ZNF823 ZNF835 ZNRF2 ZPR1
Column: 43032_2025_2010_MOESM1_ESM.xls-10-gene_name

Genes (912): A4GALT ABCD4 ABHD12B ABHD18 ACAD8 ACKR3 ADAM19 ADAMTS14 ADAMTSL2 ADGRB2 ADGRD1 ADGRE3 ADGRL1 ADPRHL1 ADRM1 ADSS2 AKAP9 AKR1B1 ALCAM ALKBH8 ALOX12 AMZ2 ANKH ANKIB1 AOC3 AP1S1 API5 APOA1 APOA4 APOA5 APOC3 APOF APOLD1 AQP12A AQP12B ARAP1 ARHGEF17 ARL11 ARSB ASDURF ASF1B ASNSD1 ASPSCR1 ASZ1 ATF6B ATF7IP2 ATG16L2 ATG3 ATL1 ATMIN ATOH1 ATOSA ATP13A2 ATP1B1 AURKA BACC1 BBS2 BCAS3 BCL11A BHLHE41 BHMT2 BICRAL BIRC2 BIRC3 BLZF1 BMAL1 BMF BRI3 BRI3BP BRMS1L BTBD1 BTG4 BTNL2 BUD13 BYSL C12orf75 C16orf46 C17orf107 C19orf67 C1QTNF2 C1orf141 C20orf144 C22orf31 C2CD4A C2orf81 C3orf85 C5orf47 C7orf57 C8orf89 CABCOCO1 CABLES2 CAGE1 CALCA CALML6 CAMTA2 CAPG CAPN10 CAPZA2 CARD9 CATSPERE CBFA2T2 CBX6 CCDC117 CCDC121 CCDC15 CCDC181 CCDC47 CCDC50 CCDC61 CCNA1 CCND3 CCNJL CCNL1 CD151 CD28 CDC42EP2 CDC5L CDK11A CDK11B CDKL2 CEBPG CEBPZ CEBPZOS CEND1 CEP152 CEP162 CEP290 CES1 CFAP43 CFAP95 CHAT CHCHD5 CHMP4B CHODL CHRNE CIMAP2 CITED2 CKAP2L CLCA1 CLCA2 CLEC18B CLEC2L CLGN CLMB CMPK1 CNGA1 CNOT6 CNOT8 CNPY3 COG6 COL16A1 COL1A1 COLGALT2 COX6B1 CPEB2 CPEB4 CPED1 CPT1A CPZ CRACR2B CROCC CSF1 CSHL1 CSRP1 CSTF1 CTAGE6 CTU2 CUL7 CWF19L2 CYB5R3 CYFIP2 CYP11A1 CYP19A1 CYP1A1 CYP21A2 CYP51A1 DAP3 DBT DCAF13 DCLRE1A DCTN1 DCUN1D2 DDX42 DDX47 DEFA1B DEFA3 DEFA5 DEK DENND5B DEPDC1 DERA DGCR6L DHCR24 DHDDS DHX37 DHX58 DMAC2L DMGDH DMP1 DMXL1 DNAJA4 DNAJC12 DNAJC5B DNAJC6 DNLZ DPF2 DPY19L4 DRD1 DSPP DST DTWD2 DYNC2I2 E2F1 EBAG9 EBPL ECI2 ECM1 EDC3 EDN1 EEF1AKMT2 EEF2KMT EFCAB6 EGFL8 EID3 EIF2AK2 ELMOD2 ELOVL2 ELOVL7 EMP2 ENDOG ENDOU ENO3 ENY2 EPHA7 EPS8 ERCC8 ERGIC1 ERICH1 ERVFRD-1 ESM1 ESRP1 ETFBKMT ETV6 EXOC6B F5 FAAP20 FABP6 FAM114A1 FAM133B FAM171B FAM217A FAM3C FANCM FARSB FBLL1 FBLN2 FBXO3 FBXO5 FCHO2 FCHSD2 FERMT1 FIRRM FKBPL FLVCR1 FMC1 FMNL1 FOXD2 FOXE3 FOXF1 FRG2B FRMD8 FRS3 FSCB FTH1 FXYD1 FXYD3 FXYD7 GABRP GAL GALK1 GALNT7 GALT GATAD1 GBA1 GBE1 GBP1 GBX2 GC GCM2 GEMIN5 GFPT1 GH1 GHDC GINS2 GJB4 GJB5 GLCE GLDC GLDN GLE1 GLIS1 GNAQ GNMT GNS GOLGA4 GOLGA8S GOLGA8T GON4L GORAB GP1BA GPD2 GPN1 GPR35 GPR78 GPSM1 GRHPR GRM8 GSE1 GTF2E2 GUCY1A2 GXYLT1 GYS2 H2BC26 H3-3B HABP2 HAL HAO1 HAPLN3 HAUS6 HCRT HCRTR1 HCRTR2 HEBP2 HECA HECTD2 HERPUD1 HEXIM1 HEXIM2 HEY2 HIF3A HIGD1C HLA-DOB HLA-DQA2 HLA-DQB1 HLA-DRA HLA-DRB5 HMCN1 HMGA1 HMGCS2 HMGN2 HNRNPCL1 HNRNPCL2 HOXA2 HOXA3 HOXA4 HOXA5 HOXA6 HOXA7 HOXD1 HS3ST1 HSBP1L1 HSCB HSPA13 HSPA4L HSPB9 HTR2A IFFO1 IGFBP4 IGFL4 IGSF6 IKZF2 IL10 IL19 IL1RN IL23R IL27RA IL36G IL36RN ILRUN INF2 ING3 INIP INO80B INSRR INTU INVS IREB2 ITGA11 ITGA2 ITGA3 ITGB4 ITIH1 ITIH3 ITIH4 JAK2 JAM3 JCHAIN KANSL1L KAT2A KCNA6 KCNK1 KCNK12 KCNU1 KIAA1191 KICS2 KIF16B KIF23 KLC4 KLF5 KLHDC3 KLRG2 KPNA3 KPNB1 KRABD3 KRTAP19-1 KRTAP19-2 KRTAP19-3 KRTAP19-4 KRTAP19-5 KRTAP19-6 KRTAP19-7 KRTCAP2 KYAT1 L2HGDH LACTB2 LAD1 LAMA5 LARP1B LBH LCAT LDHB LEPR LEPROT LGI4 LHFPL2 LIMD2 LIPF LIPK LRIG1 LRPPRC LRRC71 LRRD1 LRRFIP2 LTA4H LYRM9 LZTS2 MAFG MAP3K14 MAP3K3 MAP4K5 MARK3 MCAT MCRIP2 MEA1 MED20 MEGF6 METTL26 METTL9 MFAP2 MFGE8 MFSD8 MGAT4D MGAT5B MIER2 MINK1 MIS18BP1 MLPH MMP27 MMP8 MN1 MOB1A MOCS2 MOGS MORC1 MORC2 MORC3 MPPED1 MRPL2 MRPL22 MRPL43 MSTO1 MT1A MT1B MT1E MT1F MT1G MT1H MT1M MT1X MT2A MT3 MT4 MTRF1L MTX1 MTX2 MTX3 MUC1 MUC12 MUC17 MUC2 MUC3A MUSTN1 MXD1 MYADML2 MYO9A MYZAP NABP2 NADK NADK2 NAT16 NCAPD3 NDFIP1 NDUFAF2 NDUFAF7 NDUFS6 NEDD4 NFIC NFXL1 NIN NIPAL1 NIPAL4 NLRP13 NLRP4 NLRP8 NME7 NMNAT2 NMUR1 NOAZFP NOTCH1 NOTCH2NLA NOTCH2NLB NOTCH2NLC NOTCH2NLR NOTUM NOVA2 NPBWR1 NPEPPS NPHP3 NPRL3 NPTX1 NR2E3 NRAP NT5DC3 NT5DC4 NTMT2 NTRK1 NUAK1 NUDT3 NXPE3 OARD1 OBI1 ODF2L OLFML3 ONECUT1 OSBPL2 OSGEPL1 OSTN PAFAH1B2 PALD1 PALM3 PANK3 PANO1 PAQR5 PARS2 PCDH1 PCDHGC4 PCDHGC5 PCSK7 PDCD10 PDE2A PDE3A PDE7A PDK2 PEAR1 PEF1 PEX1 PEX39 PEX6 PFN1 PGC PGLYRP1 PGRMC2 PHF11 PHGDH PHLDA3 PHLPP1 PHTF2 PI3 PIANP PIBF1 PIDD1 PKHD1L1 PKN3 PKP1 PKP4 PLEKHF2 PLEKHM3 PLIN2 PLK4 PLPP2 PLS1 PNPLA2 POLQ POLR2L POLR2M POLR3B PON3 POU2AF1 POU4F1 PPARGC1A PPP1R8 PPP1R9B PPP2R2A PPP2R5D PPP5C PPT2 PRAMEF1 PRAMEF10 PRAMEF12 PRAMEF2 PRAMEF25 PRAMEF4 PRAMEF5 PRAMEF7 PRAMEF9 PRELID3A PRF1 PRICKLE4 PRKACA PRKD3 PRLHR PROCA1 PROK2 PROSER1 PRRT1 PRSS48 PSD4 PSMB8 PSMB9 PTCRA PTGES3L-AARSD1 PTK7 PTPN12 PTPN5 PYCR1 PYGL PZP QDPR QPCT RAB30 RAB34 RAB3C RAB40C RAB5C RANBP3L RASEF RASSF3 RBM33 RBM48 RBMS3 RCBTB1 REP15 RFPL4B RFT1 RGL2 RGPD2 RGS17 RHOT2 RIMS2 RLN2 RLN3 RND3 RNF150 RNF166 RNF167 RNF187 RNF212B RNF214 RNF217 RNGTT RPE65 RPL10A RPL23A RPL7L1 RPLP1 RPLP2 RPS10-NUDT3 RPS21 RRAGA RRP36 RSBN1L RUFY4 RXFP2 RXRA RYK S100B SAMD1 SAMD14 SAP30BP SAV1 SBSPON SCART1 SCGB2A1 SCUBE1 SDR16C5 SEC16A SELL SELP SEMA4G SEMA6D SEMA7A SEMG2 SENP8 SERPINE1 SET SFMBT1 SFR1 SFXN1 SGCA SH3D19 SH3YL1 SHC4 SHLD3 SIDT2 SIRT7 SKAP2 SKI SLC10A1 SLC12A4 SLC18A1 SLC18A3 SLC20A1 SLC25A11 SLC25A22 SLC25A31 SLC25A32 SLC2A1 SLC2A4 SLC35A5 SLC35E2B SLC39A5 SLC45A4 SLC4A1AP SLC5A12 SLC9D1 SLCO1C1 SLCO3A1 SLF2 SLPI SMIM13 SMIM18 SMIM24 SMIM29 SMIM44 SNAI2 SNAI3 SNCAIP SNRNP27 SNRPC SNTA1 SNTG1 SNX18 SORCS3 SOS2 SOX4 SPAG7 SPAM1 SPATA32 SPATA45 SPMAP2 SPOUT1 SPTAN1 SPTSSB SPX SRP14 SRSF5 SSPN SSR1 STARD10 STAT5A STAT5B STC1 STIMATE STIMATE-MUSTN1 STRADA STX12 STXBP5L SUCLA2 SUCLG2 SULT4A1 SULT6B1 SUPT7L SUSD6 SYBU SYCP2L SYT6 TAF11 TAGLN TAP1 TAP2 TAPBP TARS2 TATDN3 TBC1D13 TBC1D30 TBC1D9 TDRP TEAD3 TESMIN TET2 TEX10 TFEB THAP6 THBS3 THBS4 THYN1 TIGD3 TLE1 TM2D3 TM6SF1 TMCC3 TMEM138 TMEM156 TMEM200C TMEM52 TMEM60 TMT1A TMTC1 TMTC3 TNFSF15 TNNI1 TNNT2 TNR TNXB TOMM6 TP53INP1 TPPP TPRG1L TRANK1 TRIM32 TRIM46 TRIM56 TRIM66 TRIM71 TSBP1 TSEN15 TSPO TTC14 TTC17 TTC22 TUBB6 TWNK TXLNB TXNRD1 UBL7 UBN2 UBXN8 UCP1 UPP1 USP1 USP49 UTP3 UTS2B VCPKMT VGF VPREB1 VPS13A VPS13C VPS26B WASHC2A WBP1 WDR49 WFIKKN1 WLS WNT16 WNT2 WNT4 WRAP73 WWC1 YAF2 YBX2 YEATS4 YY1AP1 ZBTB22 ZBTB5 ZC3H11D ZC3H7A ZC3HC1 ZDHHC12 ZER1 ZMYM5 ZNF121 ZNF177 ZNF181 ZNF266 ZNF302 ZNF333 ZNF341 ZNF354C ZNF366 ZNF384 ZNF512 ZNF528 ZNF559 ZNF559-ZNF177 ZNF560 ZNF561 ZNF800 ZPR1 ZSCAN22 ZSWIM2 ZSWIM7
Column: 43032_2025_2010_MOESM1_ESM.xls-11-Gene

Genes (580): A4GALT AAGAB ABHD12B ABHD18 ABHD5 ABLIM3 ACAP1 ACOT1 ACSF2 ADAM23 ADAMTS10 ADAMTS8 ADIPOR1 ADSL AGPAT5 AK1 AKAP12 AKAP19 AKAP7 AKR1C4 ALDOC ALG8 ALG9 ANKEF1 ANKIB1 ANXA11 APBA2 API5 ARHGAP5 ARHGEF10 ARID2 ARL17A ASB8 ASPSCR1 ASTN2 ATF7IP2 ATG3 ATMIN ATP23 ATP2B4 AVPI1 B3GAT2 BACC1 BACE1 BACE2 BAIAP2L1 BATF3 BCAS3 BCL2A1 BICC1 BIK BMP2K BRIP1 C17orf107 C19orf84 C1QTNF6 C1orf198 C1orf54 C5 C8orf33 CAB39L CALML6 CAMK1 CAMTA2 CAPN15 CBX8 CCDC106 CCDC13 CCDC149 CCDC47 CCDC6 CCDC62 CCDC69 CCDC78 CCL8 CCN2 CCND3 CD151 CD300LB CD34 CD79B CDC42 CDHR3 CDK11B CDKN2AIP CDKN3 CEBPG CELSR1 CEND1 CEP162 CERK CERS4 CES1 CES2 CFAP68 CHN1 CHRAC1 CHRNE CLCN6 CLEC2L CLIP3 CLPB CLSTN1 CMKLR1 CNIH4 CNR2 COL6A3 COLEC11 COLGALT2 COLQ COMMD4 COMTD1 COPS8 COX6B2 CPNE8 CR1 CREBRF CROCC2 CRPPA CRYL1 CRYM CSMD1 CTDNEP1 CTSA CUX1 CWC27 CWF19L2 CYB5R1 CYP2U1 CYRIA DAB2IP DAGLB DBNDD2 DCAF13 DCUN1D2 DDI2 DDR1 DDX42 DENND3 DENND5B DHCR24 DNAJA3 DPY19L4 DTD1 DYNLT5 ECI2 EEF1AKMT1 EFL1 EHD1 EID1 EIF3C EIF3CL EIF5A ELANE ELOF1 ELP5 ENDOG EPB41L4A EPM2AIP1 EPSTI1 ERCC8 ERLIN1 ESM1 ETV6 EXO5 EXOC7 F2RL1 FAM110B FAM171A1 FAM185A FAM209B FAM53B FDXACB1 FEM1B FKBP4 FLOT2 FMNL1 FPGT-TNNI3K FRS3 FTSJ3 FUOM GALE GALK2 GARS1 GCC2 GCLC GGCT GH1 GINS2 GJB6 GLG1 GLUL GMPR GNG7 GNG8 GNL2 GNS GP1BA GP5 GPATCH11 GPBP1L1 GPR137B GPR27 GPR3 GREM2 GRINA GRM2 GSDMA GSDME GXYLT1 GZF1 GZMK H1-4 HADHA HAPLN3 HARS1 HAUS6 HAUS8 HDAC11 HECTD2 HECTD3 HELZ HEMGN HENMT1 HEXIM1 HEXIM2 HIF1A HIGD1A HLA-C HLA-DMA HLA-DQA1 HLA-DQA2 HLA-DQB1 HLA-DRA HLA-DRB1 HLA-DRB5 HLF HMGN3 HOXA10 HOXA9 HPF1 HPX HS3ST1 HSD17B7 HTRA2 IER2 IFIT2 IFITM5 IFT172 IFT54 IFT88 IGSF10 IKZF1 IKZF2 IL16 IL1RN IMMP2L INCA1 ING1 ING3 ING4 INPPL1 INSL3 INTS8 INVS IPO9 IRAG1 ITGA2 JAK2 JAM2 KARS1 KCTD11 KCTD21 KIAA0040 KIF1C KLC2 KLF1 KLHL20 KLHL30 KLHL6 KMT5C KRABD3 KXD1 KYAT1 L1TD1 LAMA5 LANCL2 LARGE1 LEMD2 LILRB4 LIMD2 LMBR1 LMNA LMNTD2 LMTK1 LOC124902694 LPP LRRC69 LSM11 LY96 LYPD2 LYPD3 LYPD5 MACROH2A2 MAN2A2 MAP3K14 MAP3K3 MAP4K4 MARK3 MASTL MEGF6 METTL21A MFN2 MFSD8 MIB1 MIIP MINDY2 MINK1 MIS12 MLF2 MMEL1 MOCS1 MRPL16 MRPL2 MRPL22 MRPL39 MRPL40 MT2A MT3 MTHFD2L MTRF1L MUC1 MUC4 MVB12B NADK NANS NCOR2 NDFIP1 NDUFA6 NDUFAF1 NDUFAF2 NDUFAF6 NDUFB7 NEFH NFIA NFIC NINJ2 NIPAL4 NIPSNAP3A NIPSNAP3B NME7 NMUR1 NOD1 NPEPPS NR6A1 NSF NUDT17 OCIAD2 ODAD4 OR6N1 OSBPL2 PAOX PAQR3 PARS2 PARVA PCBD1 PCCA PCNX1 PGGHG PGS1 PHLDB2 PHRF1 PKD1L1 PKHD1L1 PLCB3 PLD2 PLEKHF2 PLOD1 PMEL PNPLA2 POC1B POLR1B POLR1C POLR3B POMC PPA2 PPIL2 PRDX2 PRKCE PROX2 PRR36 PRSS16 PRXL2B PSD4 PTCRA PTPDC1 PYGL RAB30 RAB5A RAB7A RAB8B RAC2 RAD54B RAD54L2 RBL2 RCBTB1 RFT1 RGS17 RHBDF2 RIPK2 RNASE6 RNASEH2A RNF170 RNF32 RNMT RNPS1 ROBO3 RPA1 RPL11 RPL7L1 RRP36 RSBN1L RTF1 RTRAF RUBCN RUSC2 RXFP2 SAG SAMD14 SCAMP1 SCN3A SCN8A SCNN1A SCOC SDCBP SDHAF3 SERAC1 SERPINB1 SETDB2 SETMAR SFMBT1 SFSWAP SGCA SH2B2 SHKBP1 SIDT2 SIGLEC7 SIGLEC9 SIGMAR1 SIRT1 SLC13A5 SLC17A9 SLC22A1 SLC25A11 SLC25A32 SLC2A4 SLC35D1 SLC35H1 SLC45A4 SLC5A9 SLC7A11 SLC7A7 SLPI SMAP1 SMARCD2 SMIM15 SMIM29 SNAI3 SNAP23 SNRPA SOCS2 SOS1 SOS2 SPAG17 SPATA18 SPATC1 SPRED2 SPTY2D1 SPX SRP14 SRP68 SS18L1 ST3GAL5 ST6GALNAC6 STAB1 STARD9 STAT5A STRADA STX17 STX18 STX4 SYS1 SYTL1 SZRD1 TAF10 TAF1D TAGLN TBC1D13 TBC1D16 TBC1D30 TECR TEDDM1 TENT5A TESMIN TFEB TGFBR2 THAP1 TJP3 TLR9 TMBIM4 TMED6 TMEM135 TMEM171 TMEM231 TMEM60 TMEM70 TNIK TNNC1 TP53TG5 TP63 TPM2 TRABD TRAF1 TRAM1 TRAPPC13 TRIM14 TRIM24 TRIM35 TRIM6 TRIT1 TTBK2 TTC22 TTC3 TWF1 TXNL4A TYSND1 UBA52 UBA7 UBE2S UBOX5 UHRF2 UPP1 UQCC5 UVRAG VEGFB VPREB1 VPS26A WASHC2A WDR83OS WRAP53 XKR9 YEATS4 YIPF4 ZBTB47 ZC3H10 ZC3HAV1L ZDHHC12 ZDHHC21 ZDHHC4 ZFR2 ZKSCAN4 ZMYM5 ZNF121 ZNF232 ZNF302 ZNF341 ZNF354C ZNF441 ZNF497 ZNF528 ZNF606 ZNF608 ZNF618 ZNF641 ZNF646 ZNF800 ZNF823 ZNRF2 ZPR1 ZSCAN16
Column: 43032_2025_2010_MOESM1_ESM.xls-12-probeID; 43032_2025_2010_MOESM1_ESM.xls-12-Gene

Genes (61): ABHD12B ANKIB1 API5 ASPSCR1 ATF7IP2 ATMIN BACC1 C17orf107 CAMTA2 CEND1 CEP162 CHRNE CWF19L2 DCAF13 DCUN1D2 DDX42 DENND5B DPY19L4 ECI2 ENDOG ERCC8 FRS3 GINS2 GNS GXYLT1 HAUS6 HS3ST1 IL1RN INVS LAMA5 LIMD2 MAP3K3 MFSD8 MT2A MTRF1L NADK NDFIP1 NDUFAF2 NME7 NMUR1 OSBPL2 PARS2 POLR3B PSD4 PYGL RCBTB1 RGS17 RXFP2 SGCA SLC45A4 SNAI3 SOS2 SPX TAGLN TBC1D30 TMEM60 UPP1 ZNF302 ZNF341 ZNF528 ZPR1
Column: 43032_2025_2010_MOESM1_ESM.xls-13-gene

Paper: PMC12714839 (part 2 of 3)
